Paper: PMC12902045
Source: Rummagene, which extracts columns of genes from supplementary tables. Genes are given as human symbols even where the study used another organism, and not in the table's order.

Column: 41598_2026_37001_MOESM2_ESM.pdf-1-Gene
Genes (7): HMBS, CPOX, PPOX, UROS, HPRT1, ALAD, FECH
